Source: Rummagene, which extracts columns of genes from supplementary tables. Genes are given as human symbols even where the study used another organism, and not in the table's order.

Genes (59): ACTB ARID1A ASXL1 ASXL2 ATM C3orf70 CASP8 CDKN1A CDKN2A CREBBP CUL1 ELF3 EP300 ERBB2 ERBB3 ERCC2 FAT1 FBXW7 FGFR3 GNA13 H3C2 HES1 HRAS KANSL1 KDM6A KLF5 KMT2A KMT2C KMT2D KRAS MB21D2 MBD1 METTL3 NFE2L2 NRAS NUP93 PARD3 PIK3CA PSIP1 PTEN RB1 RBM10 RHOA RHOB RXRA SF1 SF3B1 SPN SPTAN1 SSH3 STAG2 TAF11 TMCO4 TP53 TSC1 USP28 ZBTB7B ZFP36L1 ZNF773
Column: 13073_2019_669_MOESM1_ESM.xlsx-Table_S4-Unnamed_1
Caption: were present in both the Illumina HiSeq platform (TCGA cohort) and Affymetrix Human Exon **1**  Table S1: Final list of gene features and coefficients for the genomic classifier. Table S2: Concordance of our generated lncRNA clusters and the lncRNA clusters from the TCGA 2017 publication, in the TCGA cohort. Table S3: Intersection of the lncRNA-based consensus clusters and the TCGA2017 mRNA subtypes for the NAC and TCGA cohorts. Table S4: Mutation status enrichment for LPL-C3 vs other in TCGA cohort. Table S5: Fusion event enrichment for LPL-C3 vs other in TCGA cohort. Table S6: Intersection of the GC FGFR3+ tumors and the TCGA2017 mRNA subtypes for the NAC, TCGA, UTSW and PCC cohorts. Table S7: Multivariable analyses in the NAC, TCGA and UTSW cohorts. Table S8: Intersection of the GC FGFR3+ tumors and the Consensus Classifier mRNA subtypes for the NAC, TCGA, UTSW and PCC cohorts. (XLSX 23 kb)

Genes (6): ASIP FGFR3 PPARG PTPN13 RHOA TNFRSF21
Column: 13073_2019_669_MOESM1_ESM.xlsx-Table_S5-Unnamed_1

Paper: PMC6796434
